Paper: PMC12046973
Source: Rummagene, which extracts columns of genes from supplementary tables. Genes are given as human symbols even where the study used another organism, and not in the table's order.

Column: ALZ-21-e70166-s001.docx-0-Abbreviation
Genes (20): ACHE ANXA5 ARSA CRP FGF2 GFAP HTT MAPT MDH1 NEFH NEFL NRGN PARK7 PGK1 PRDX6 RUVBL2 S100A12 SNCA SOD1 TARDBP
